Paper: PMC7195802
Gene lists read by software from the paper's tables and supplementary files (Rummagene). Names were converted to human gene symbols, whatever the organism studied; row order is not kept.

Column: 12885_2020_6898_MOESM1_ESM.xlsx-Differential_Data-Annotation
Caption: relative to the negative control group when Prdx1 was inhibited (Fig. 1a and Table **S1**)  Additional file 1: Table S1. Changes in the expression of different genes after Prdx1 inhibition in EC9706 cells. Intracellular differentially expressed genes after Prdx1 inhibition are presented in Table S1. The screening standard for a significant difference in gene expression was a value of |FC| greater than 1.3 and a P-value less than 0.05. Chip probe number and the FC information of the probe (Fold Change, the ratio of the expression of the treatment group to the control group) are listed
Genes (811): AASDHPPT, ABCA13, ABCA5, ABCD3, ABHD16A, ABHD2, ABI2, ABITRAM, ACAD11, ADAM12, ADIPOR2, ADPGK, AEN, AFAP1, AFDN, AFF4, AGBL1, AHNAK, AHSA1, AIF1L, AIFM2, AKAP12, AKNA, AKR1C4, AKT3, ALCAM, ALG5, ALKBH6, AMMECR1L, ANKIB1, ANKRD27, ANO2, ANXA3, AP1S2, AP3M1, APH1B, APPL1, AQP3, ARCN1, ARFGAP3, ARHGAP12, ARHGEF39, ARL2BP, ARRB1, ARSJ, ASAH1, ASAP1, ASF1B, ASIC1, ASNS, ASXL2, ATAD1, ATF1, ATF2, ATG10, ATL2, ATL3, ATMIN, ATP2C1, ATP5MC3, ATP6V1B2, ATP7B, ATP9A, AUTS2, AVL9, B4GALT4, BCLAF1, BHLHE41, BICD2, BICDL1, BIK, BIRC5, BMP6, BNC2, BPNT1, BRI3BP, BRWD1, BTF3L4, BUB3, C11orf86, C3orf52, C5orf15, C8orf44-SGK3, CAB39L, CADM1, CALD1, CAMK2N2, CAPRIN1, CARHSP1, CARNMT1, CASP1, CASP2, CAV1, CBFB, CBLL1, CBY1, CCDC191, CCDC32, CCDC34, CCDC68, CCN1, CCNE1, CCNY, CCT5, CD46, CD55, CDC23, CDC27, CDC42, CDC42BPA, CDCA4, CDCA7L, CDCA8, CDH1, CDH2, CDK14, CDK6, CDKAL1, CDKN1A, CEACAM7, CEBPB, CEMIP2, CEP19, CEP72, CGN, CHEK1, CHEK2, CHMP1B, CHMP2B, CHMP7, CHN1, CHST2, CHST7, CIAO1, CITED2, CKAP4, CKMT1A, CKMT1B, CLCN4, CLIC3, CLSTN1, CLTRN, CMPK1, CNKSR3, CNOT6, CNTRL, COPS7A, COPS8, COQ10B, CORO1C, COX16, CPA4, CPEB4, CPT1C, CRABP2, CREBL2, CREBZF, CRIP2, CRMP1, CT45A1, CT45A2, CT45A3, CT45A5, CT45A6, CTDSP2, CUL5, CXCL8, CXCR4, CYB5B, CYBRD1, DAZAP1, DCAF6, DCN, DCP2, DDAH1, DDAH2, DDX55, DENND11, DENND1A, DENND5B, DEPDC1, DEPTOR, DHTKD1, DHX33, DICER1, DIPK2A, DIS3L2, DIXDC1, DLG5, DMKN, DNAJB1, DNAJB6, DNAJC18, DNAJC6, DNASE2, DNHD1, DPCD, DPH3, DSE, DSEL, DYNLL2, DZIP3, EEF2K, EFNA1, EIF3J, EIF3M, ELL2, ELOVL6, EML1, ENOX2, ENTPD7, ERGIC1, ERGIC2, ERO1A, ESRRA, ETNK1, FAM13B, FAM13C, FAM167B, FAM168B, FAM216A, FAM227A, FAM229B, FAM241A, FAM3C, FAM91A1, FAXC, FBLIM1, FBXL17, FBXO2, FBXO33, FBXW2, FDX1, FDXACB1, FEM1C, FERMT2, FGFR1, FGFR1OP2, FGFR2, FHL1, FJX1, FKBP14, FLT3LG, FLVCR1, FNDC3A, FOXP1, FRA10AC1, FSD1, FTL, FUT4, FYRD1, FZD1, FZD10, FZD5, GABARAP, GABARAPL1, GABRB3, GADD45B, GALNT2, GALNT4, GALNT7, GAS1, GCLC, GCNT2, GDAP1, GDF15, GET1, GFM1, GFPT1, GGPS1, GID8, GLB1L, GLCE, GLI2, GLS, GLTP, GNG4, GPHN, GPR180, GRB10, GRB2, GSKIP, GSTT2, GSTT2B, GXYLT1, H2AC11, H2AC12, H2AC13, H2AC15, H2AC16, H2AC17, H2AC6, H2BC11, H3C1, H3C10, H3C11, H3C12, H3C2, H3C3, H3C4, H3C6, H3C7, H3C8, H4C1, H4C11, H4C12, H4C13, H4C14, H4C15, H4C16, H4C2, H4C3, H4C4, H4C5, H4C6, H4C8, H4C9, HABP4, HACD4, HAL, HAS2, HBS1L, HCCS, HDAC6, HELZ, HEXIM1, HEXIM2, HHAT, HIPK1, HLA-F, HMGA2, HMGB3, HMGCR, HMMR, HNF4A, HNRNPD, HOXC11, HPD, HSP90AA1, HSPA5, HYCC1, IER3IP1, IFT22, IFT56, IGF1R, IGFBP1, IKBKG, IL13RA1, IMMP2L, IMPA2, INA, INPP5A, INSL4, INTS14, IPO11, ISG20L2, ITGB1, ITGB1BP1, ITGB8, ITM2B, ITPR1, ITPRIPL2, JDP2, KANK2, KCNH5, KCNJ12, KCNK3, KCTD10, KDELR3, KDM7A, KIAA0825, KIAA1143, KIAA1586, KIF3C, KIFC3, KLF3, KLHL12, KLHL7, KNSTRN, KRR1, KRTAP20-2, LAPTM4A, LBH, LCN10, LCN6, LHFPL2, LIFR, LIMCH1, LIMK2, LMAN2L, LNPK, LONRF1, LOX, LPL, LRRC3, LRRC49, LRRC57, LRRC58, LRRC8B, LRRFIP2, LSM14A, LSM14B, LSM5, LY6K, LZIC, LZTFL1, MAB21L4, MAL2, MAN2A1, MAPK1, MAPK8IP2, MAPK9, MARCHF6, MARS2, MAU2, MBOAT2, MCF2L, MCM6, MED1, MEF2A, MEF2D, MESP1, MET, METTL21A, MFAP2, MGAT4A, MIMS2, MIS18A, MITF, MKI67, MLEC, MPI, MPZL2, MRPL10, MRPL18, MRPL39, MSMO1, MSRB3, MTMR12, MTMR2, MTMR9, MTR, MYBL1, MYD88, MYL6B, MYO1A, MYO1E, MYO5A, MYT1L, MZT1, NAA38, NAT14, NAV2, NCALD, NCEH1, NDEL1, NECAP2, NECTIN2, NEDD4, NEDD9, NEK11, NEK7, NFIA, NHEJ1, NIBAN1, NIPA2, NIPAL3, NIT1, NNT, NPHP1, NPHP3, NR4A2, NSD1, NSMAF, NTN4, NUBPL, NUCLEOLIN, NUDT12, NUP58, NUP98, OLR1, OR2B6, OSBPL8, PAFAH1B3, PAIP1, PAN3, PANX1, PAQR3, PATJ, PBRM1, PBX1, PBX3, PCNA, PCSK1, PDE3B, PDXK, PEDS1, PEDS1-UBE2V1, PGM2, PHC2, PHTF1, PHTF2, PIGA, PIK3R3, PIMREG, PITPNA, PKP4, PLAGL1, PLAUR, PLEKHA7, PLEKHF2, PLEKHG1, PLPP2, PMS1, PMVK, PNISR, PNN, POC1B, POC1B-GALNT4, POLR1F, PPEF1, PPFIA3, PPM1D, PPM1F, PPM1H, PPP1R15B, PPP6C, PRAME, PRDX1, PREP, PRIM1, PRKAA2, PRKAG2, PRKCI, PRKX, PRP4K, PRR3, PRSS23, PRUNE2, PSAP, PSENEN, PSMB9, PTAR1, PTBP3, PTEN, PTER, PTGS2, PTOV1, PTP4A1, PUDP, QKI, RAB22A, RAB23, RAB28, RAB29, RAB5A, RABAC1, RAD1, RAD21, RAD51AP1, RALB, RAP2B, RAPH1, RARRES2, RASGEF1A, RASGRP3, RBM12, RBM3, RCAN3, RDM1, REEP1, REPS2, RETREG1, RETSAT, RFC1, RGS19, RHEBL1, RHOU, RIC1, RIOX1, RIOX2, RMND5A, RNASEH2A, RNF141, RNF166, RNF34, ROCK2, RPF2, RPGRIP1L, RPL31, RPRD1B, RPS27A, RPS6KB2, RPUSD2, RPUSD4, RRAGC, RRBP1, RRM2, RRN3, RSF1, RSL1D1, RSU1, RTKN2, S100PBP, SAMD4A, SAP18, SAP30L, SCAF11, SCARA3, SCML1, SCOC, SDC1, SDC2, SDE2, SEC11A, SEC24A, SEC63, SEMA5A, SENP2, SEPTIN6, SEPTIN8, SERBP1, SERINC1, SERP1, SERPINE1, SERPINI1, SERTAD1, SFMBT1, SGK3, SGMS1, SHISA5, SHMT1, SHMT2, SIK2, SIRAL2, SKIDA1, SKP2, SLC12A2, SLC16A9, SLC17A5, SLC19A2, SLC23A3, SLC25A12, SLC25A14, SLC2A1, SLC30A1, SLC31A2, SLC33A2, SLC35A5, SLC35F2, SLC35G2, SLC3A2, SLC48A1, SLC6A6, SLC7A11, SMAD5, SMARCA1, SMC1A, SMURF2, SNAP25, SNX13, SNX5, SOX2, SPAG9, SPATA17, SPC24, SPINK7, SPINT2, SPTLC2, SQLE, SRSF1, SRSF10, SRSF7, SRSF8, SSX2IP, ST6GALNAC6, ST7L, STARD4, STARD7, STAU2, STK35, STK40, STMN3, STX12, STX17, STX6, STXBP6, STYX, STYXL1, SUB1, SUMO2, SUPT3H, SUSD1, SUSD6, SV2B, SVIP, SWI5, SYNC, SYNGR1, SYNJ2BP-COX16, SYNRG, SYT17, SYT4, TADA3, TAF1, TAF1D, TAGLN, TANC1, TARDBP, TASOR, TBC1D19, TBCD, TBK1, TCFL5, TENT4B, TESMIN, TGFBI, TGFBR1, TGM2, TGOLN2, TINAGL1, TIPARP, TIPRL, TKT, TLNRD1, TM4SF4, TMC7, TMED10, TMEM106C, TMEM135, TMEM139, TMEM14A, TMEM167B, TMEM192, TMEM234, TMEM245, TMEM35B, TMEM38B, TMEM45A, TMEM65, TMEM67, TMEM87A, TMPO, TMT1A, TMTC3, TMTC4, TNFAIP8, TNFRSF12A, TNNT1, TNNT2, TNXB, TOB1, TOGARAM2, TOMM20, TOP1, TOR3A, TPD52, TPK1, TRADD, TRIM16, TRIM36, TRMT13, TRPV4, TSC1, TSFM, TSHZ2, TTC3, TTC33, TUBB2A, TUBB3, TULP3, TVP23A, TWF1, UACA, UBAP2L, UBE2W, UHMK1, USP12, USP13, USP31, USP42, UTP11, UTY, VKORC1L1, VMA22, VPS26C, WASL, WDR1, WDR19, WIPI2, YIF1A, YPEL5, YRDC, ZBTB3, ZBTB8A, ZFAND5, ZFP36L1, ZFYVE21, ZIC5, ZMAT3, ZMYM3, ZMYM6, ZNF202, ZNF320, ZNF440, ZNF462, ZNF516, ZNF521, ZNF644, ZNF706, ZNF827

Column: 12885_2020_6898_MOESM1_ESM.xlsx-Diff_Data_UP-Annotation
Genes (485): ABCA13, ABCD3, ABHD2, ABI2, ACAD11, ADIPOR2, ADPGK, AFAP1, AFDN, AFF4, AIF1L, AIFM2, AKAP12, AKR1C4, AKT3, ALG5, ALKBH6, ANKIB1, ANKRD27, ANO2, ANXA3, AP1S2, AP3M1, APH1B, APPL1, ARCN1, ARFGAP3, ARHGEF39, ARL2BP, ARRB1, ARSJ, ASAP1, ASF1B, ASIC1, ASXL2, ATAD1, ATF2, ATL3, ATP2C1, ATP6V1B2, ATP7B, ATP9A, AUTS2, AVL9, B4GALT4, BHLHE41, BICD2, BICDL1, BIK, BIRC5, BMP6, BNC2, BTF3L4, C11orf86, C5orf15, CAB39L, CADM1, CALD1, CAMK2N2, CAPRIN1, CARHSP1, CARNMT1, CAV1, CBFB, CBY1, CCDC191, CCDC32, CCDC34, CCN1, CCNY, CD46, CDC27, CDC42BPA, CDH1, CDH2, CDK14, CDKAL1, CEACAM7, CEP19, CEP72, CGN, CHEK1, CHEK2, CHMP2B, CHMP7, CHN1, CHST7, CITED2, CKMT1A, CKMT1B, CLCN4, CLIC3, CLSTN1, CNTRL, COPS8, CPA4, CPT1C, CRABP2, CREBL2, CRIP2, CRMP1, CT45A1, CT45A2, CT45A3, CT45A5, CT45A6, CYBRD1, DCAF6, DDAH1, DDAH2, DENND1A, DENND5B, DEPDC1, DHTKD1, DICER1, DIS3L2, DLG5, DMKN, DNAJB6, DNAJC18, DNAJC6, DPCD, DPH3, DYNLL2, DZIP3, EFNA1, ELOVL6, EML1, ENTPD7, ERGIC1, ERGIC2, ERO1A, FAM13B, FAM13C, FAM167B, FAM216A, FAM227A, FAM229B, FAM3C, FAXC, FBLIM1, FBXO2, FDX1, FGFR1, FGFR1OP2, FGFR2, FHL1, FJX1, FNDC3A, FOXP1, FSD1, FUT4, GABARAP, GABARAPL1, GABRB3, GADD45B, GALNT2, GALNT7, GAS1, GCNT2, GDAP1, GET1, GFPT1, GGPS1, GLB1L, GLS, GNG4, GPHN, GPR180, GRB10, GSKIP, GSTT2, GSTT2B, GXYLT1, H2AC11, H2AC12, H2AC13, H2AC15, H2AC16, H2AC17, H2AC6, H2BC11, H3C1, H3C10, H3C11, H3C12, H3C2, H3C3, H3C4, H3C6, H3C7, H3C8, H4C1, H4C11, H4C12, H4C13, H4C14, H4C15, H4C16, H4C2, H4C3, H4C4, H4C5, H4C6, H4C8, H4C9, HABP4, HACD4, HAS2, HCCS, HDAC6, HEXIM2, HHAT, HLA-F, HMGA2, HMGCR, HMMR, HNF4A, HOXC11, HPD, HSP90AA1, HYCC1, IER3IP1, IFT22, IFT56, IGF1R, IKBKG, IMMP2L, INA, INPP5A, INSL4, IPO11, ITGB1BP1, ITGB8, ITPR1, KCNJ12, KCNK3, KCTD10, KDELR3, KIAA0825, KIF3C, KLF3, KLHL12, KLHL7, KNSTRN, LBH, LCN10, LCN6, LIFR, LIMCH1, LIMK2, LMAN2L, LNPK, LONRF1, LOX, LRRC3, LRRC49, LZIC, LZTFL1, MAB21L4, MAN2A1, MAPK1, MAPK8IP2, MAPK9, MARCHF6, MBOAT2, MCF2L, MCM6, MET, METTL21A, MFAP2, MGAT4A, MIS18A, MITF, MLEC, MPI, MSMO1, MTMR12, MTMR2, MYBL1, MYL6B, MYO1A, MYO1E, MYO5A, MYT1L, MZT1, NAA38, NAT14, NAV2, NCALD, NECAP2, NECTIN2, NEDD4, NEDD9, NEK11, NFIA, NIT1, NPHP1, NPHP3, NTN4, NUBPL, NUDT12, OLR1, OR2B6, PAFAH1B3, PAIP1, PANX1, PATJ, PBX1, PBX3, PCSK1, PDE3B, PDXK, PHTF1, PIGA, PIMREG, PITPNA, PKP4, PLEKHA7, PMS1, PPEF1, PPFIA3, PPM1H, PPP1R15B, PRAME, PRIM1, PRKAA2, PRKAG2, PRR3, PRUNE2, PSENEN, PSMB9, PTBP3, PTOV1, PUDP, QKI, RAB23, RAB29, RAB5A, RABAC1, RAD51AP1, RALB, RARRES2, RASGEF1A, RASGRP3, RBM12, RCAN3, RDM1, REEP1, REPS2, RETREG1, RFC1, RGS19, RHEBL1, RIOX1, RNASEH2A, ROCK2, RPGRIP1L, RPL31, RPUSD4, RRAGC, RSF1, RSU1, RTKN2, S100PBP, SAMD4A, SCARA3, SCOC, SDC1, SDC2, SEC11A, SEMA5A, SENP2, SEPTIN6, SEPTIN8, SERINC1, SERP1, SERPINE1, SERPINI1, SFMBT1, SGMS1, SHMT1, SIRAL2, SKIDA1, SKP2, SLC12A2, SLC25A12, SLC33A2, SLC35F2, SLC35G2, SLC48A1, SLC6A6, SMARCA1, SMC1A, SMURF2, SNAP25, SNX13, SOX2, SPAG9, SPATA17, SPC24, SPTLC2, SQLE, ST6GALNAC6, ST7L, STAU2, STK40, STMN3, STX17, STXBP6, STYX, STYXL1, SUPT3H, SUSD1, SV2B, SWI5, SYNC, SYNGR1, SYNRG, SYT17, SYT4, TADA3, TAGLN, TARDBP, TASOR, TBC1D19, TBCD, TCFL5, TENT4B, TESMIN, TGFBI, TGFBR1, TINAGL1, TM4SF4, TMC7, TMEM106C, TMEM135, TMEM139, TMEM14A, TMEM234, TMEM245, TMEM35B, TMEM38B, TMEM45A, TMEM65, TMEM67, TMT1A, TMTC3, TNFRSF12A, TNNT1, TNNT2, TNXB, TOGARAM2, TPK1, TRADD, TRIM16, TRIM36, TSC1, TSFM, TSHZ2, TTC3, TTC33, TUBB2A, TUBB3, TULP3, TWF1, UACA, UBAP2L, USP13, USP31, USP42, VPS26C, WASL, WDR1, WDR19, YIF1A, YPEL5, ZBTB3, ZFP36L1, ZFYVE21, ZMYM3, ZMYM6, ZNF462, ZNF521, ZNF827

Column: 12885_2020_6898_MOESM1_ESM.xlsx-Diff_Data_Down-Annotation
Genes (326): AASDHPPT, ABCA5, ABHD16A, ABITRAM, ADAM12, AEN, AGBL1, AHNAK, AHSA1, AKNA, ALCAM, AMMECR1L, AQP3, ARHGAP12, ASAH1, ASNS, ATF1, ATG10, ATL2, ATMIN, ATP5MC3, BCLAF1, BPNT1, BRI3BP, BRWD1, BUB3, C3orf52, C8orf44-SGK3, CASP1, CASP2, CBLL1, CCDC68, CCNE1, CCT5, CD55, CDC23, CDC42, CDCA4, CDCA7L, CDCA8, CDK6, CDKN1A, CEBPB, CEMIP2, CHMP1B, CHST2, CIAO1, CKAP4, CLTRN, CMPK1, CNKSR3, CNOT6, COPS7A, COQ10B, CORO1C, COX16, CPEB4, CREBZF, CTDSP2, CUL5, CXCL8, CXCR4, CYB5B, DAZAP1, DCN, DCP2, DDX55, DENND11, DEPTOR, DHX33, DIPK2A, DIXDC1, DNAJB1, DNASE2, DNHD1, DSE, DSEL, EEF2K, EIF3J, EIF3M, ELL2, ENOX2, ESRRA, ETNK1, FAM168B, FAM241A, FAM91A1, FBXL17, FBXO33, FBXW2, FDXACB1, FEM1C, FERMT2, FKBP14, FLT3LG, FLVCR1, FRA10AC1, FTL, FYRD1, FZD1, FZD10, FZD5, GALNT4, GCLC, GDF15, GFM1, GID8, GLCE, GLI2, GLTP, GRB2, HAL, HBS1L, HELZ, HEXIM1, HIPK1, HMGB3, HNRNPD, HSPA5, IGFBP1, IL13RA1, IMPA2, INTS14, ISG20L2, ITGB1, ITM2B, ITPRIPL2, JDP2, KANK2, KCNH5, KDM7A, KIAA1143, KIAA1586, KIFC3, KRR1, KRTAP20-2, LAPTM4A, LHFPL2, LPL, LRRC57, LRRC58, LRRC8B, LRRFIP2, LSM14A, LSM14B, LSM5, LY6K, MAL2, MARS2, MAU2, MED1, MEF2A, MEF2D, MESP1, MIMS2, MKI67, MPZL2, MRPL10, MRPL18, MRPL39, MSRB3, MTMR9, MTR, MYD88, NCEH1, NDEL1, NEK7, NHEJ1, NIBAN1, NIPA2, NIPAL3, NNT, NR4A2, NSD1, NSMAF, NUCLEOLIN, NUP58, NUP98, OSBPL8, PAN3, PAQR3, PBRM1, PCNA, PEDS1, PEDS1-UBE2V1, PGM2, PHC2, PHTF2, PIK3R3, PLAGL1, PLAUR, PLEKHF2, PLEKHG1, PLPP2, PMVK, PNISR, PNN, POC1B, POC1B-GALNT4, POLR1F, PPM1D, PPM1F, PPP6C, PRDX1, PREP, PRKCI, PRKX, PRP4K, PRSS23, PSAP, PTAR1, PTEN, PTER, PTGS2, PTP4A1, RAB22A, RAB28, RAD1, RAD21, RAP2B, RAPH1, RBM3, RETSAT, RHOU, RIC1, RIOX2, RMND5A, RNF141, RNF166, RNF34, RPF2, RPRD1B, RPS27A, RPS6KB2, RPUSD2, RRBP1, RRM2, RRN3, RSL1D1, SAP18, SAP30L, SCAF11, SCML1, SDE2, SEC24A, SEC63, SERBP1, SERTAD1, SGK3, SHISA5, SHMT2, SIK2, SLC16A9, SLC17A5, SLC19A2, SLC23A3, SLC25A14, SLC2A1, SLC30A1, SLC31A2, SLC35A5, SLC3A2, SLC7A11, SMAD5, SNX5, SPINK7, SPINT2, SRSF1, SRSF10, SRSF7, SRSF8, SSX2IP, STARD4, STARD7, STK35, STX12, STX6, SUB1, SUMO2, SUSD6, SVIP, SYNJ2BP-COX16, TAF1, TAF1D, TANC1, TBK1, TGM2, TGOLN2, TIPARP, TIPRL, TKT, TLNRD1, TMED10, TMEM167B, TMEM192, TMEM87A, TMPO, TMTC4, TNFAIP8, TOB1, TOMM20, TOP1, TOR3A, TPD52, TRMT13, TRPV4, TVP23A, UBE2W, UHMK1, USP12, UTP11, UTY, VKORC1L1, VMA22, WIPI2, YRDC, ZBTB8A, ZFAND5, ZIC5, ZMAT3, ZNF202, ZNF320, ZNF440, ZNF516, ZNF644, ZNF706

Column: 12885_2020_6898_MOESM2_ESM.xls-Detail-Molecules
Caption: genes in disease and cell functional classifications are presented in Table 1 and Table **S2**  Additional file 2: Table S2. Differentially expressed genes in disease and cell functional classifications after Prdx1 inhibition in EC9706 cells. All diseases and cell functions were sorted using -Log (P-value) and are ranked from high to low according to the value of -log (p-value), indicating the relationships between differentially expressed genes and the activation or inhibition of the disease and cell function. (XLS 8367 kb)
Genes (727): AASDHPPT, ABCA13, ABCA5, ABCD3, ABHD16A, ABHD2, ABI2, ACAD11, ADAM12, ADIPOR2, ADPGK, AEN, AFAP1, AFDN, AFF4, AGBL1, AHNAK, AHSA1, AIFM2, AKAP12, AKNA, AKR1C4, AKT3, ALCAM, ALG5, AMMECR1L, ANKIB1, ANKRD27, ANO2, ANXA3, AP1S2, AP3M1, APH1B, APPL1, AQP3, ARCN1, ARFGAP3, ARHGAP12, ARHGEF39, ARL2BP, ARRB1, ARSJ, ASAH1, ASAP1, ASF1B, ASIC1, ASNS, ASXL2, ATAD1, ATF1, ATF2, ATG10, ATL2, ATL3, ATMIN, ATP2C1, ATP5MC3, ATP6V1B2, ATP7B, ATP9A, AUTS2, AVL9, B4GALT4, BCLAF1, BHLHE41, BICD2, BICDL1, BIK, BIRC5, BMP6, BNC2, BPNT1, BRI3BP, BRWD1, BTF3L4, BUB3, C11orf86, C3orf52, C5orf15, CAB39L, CADM1, CALD1, CAMK2N2, CAPRIN1, CARNMT1, CASP1, CASP2, CAV1, CBFB, CBLL1, CBY1, CCDC191, CCDC32, CCDC34, CCDC68, CCN1, CCNE1, CCNY, CCT5, CD46, CD55, CDC23, CDC27, CDC42, CDC42BPA, CDCA4, CDCA7L, CDCA8, CDH1, CDH2, CDK14, CDK6, CDKN1A, CEACAM7, CEBPB, CEMIP2, CEP19, CEP72, CGN, CHEK1, CHEK2, CHMP1B, CHMP2B, CHMP7, CHN1, CHST2, CHST7, CIAO1, CITED2, CKAP4, CLCN4, CLIC3, CLSTN1, CLTRN, CMPK1, CNKSR3, CNOT6, CNTRL, COPS7A, COPS8, COQ10B, CORO1C, CPA4, CPEB4, CPT1C, CRABP2, CREBL2, CREBZF, CRIP2, CRMP1, CTDSP2, CUL5, CXCL8, CXCR4, CYB5B, CYBRD1, DAZAP1, DCAF6, DCN, DCP2, DDAH1, DDAH2, DDX55, DENND11, DENND1A, DENND5B, DEPDC1, DEPTOR, DHTKD1, DHX33, DICER1, DIPK2A, DIS3L2, DIXDC1, DLG5, DMKN, DNAJB1, DNAJB6, DNAJC18, DNAJC6, DNASE2, DNHD1, DPCD, DPH3, DSE, DSEL, DZIP3, EEF2K, EFNA1, EIF3J, EIF3M, ELL2, ELOVL6, EML1, ENOX2, ENTPD7, ERGIC2, ERO1A, ESRRA, ETNK1, FAM13B, FAM13C, FAM167B, FAM168B, FAM216A, FAM227A, FAM229B, FAM241A, FAM3C, FAM91A1, FAXC, FBLIM1, FBXL17, FBXO2, FBXO33, FBXW2, FDX1, FDXACB1, FEM1C, FERMT2, FGFR1, FGFR1OP2, FGFR2, FHL1, FJX1, FKBP14, FLT3LG, FLVCR1, FNDC3A, FOXP1, FRA10AC1, FSD1, FTL, FUT4, FYRD1, FZD1, FZD10, FZD5, GABARAP, GABARAPL1, GABRB3, GADD45B, GALNT2, GALNT7, GAS1, GCLC, GCNT2, GDAP1, GDF15, GET1, GFM1, GFPT1, GGPS1, GID8, GLB1L, GLCE, GLI2, GLS, GLTP, GNG4, GPHN, GPR180, GRB10, GRB2, GXYLT1, H2AC11, H2AC6, H3C10, H3C4, H3C8, H4C15, H4C8, HABP4, HAL, HAS2, HBS1L, HCCS, HDAC6, HELZ, HEXIM1, HEXIM2, HHAT, HIPK1, HLA-F, HMGA2, HMGB3, HMGCR, HMMR, HNF4A, HNRNPD, HOXC11, HPD, HSP90AA1, HSPA5, HYCC1, IFT56, IGF1R, IGFBP1, IKBKG, IL13RA1, IMMP2L, IMPA2, INA, INPP5A, INSL4, INTS14, IPO11, ISG20L2, ITGB1, ITGB1BP1, ITGB8, ITM2B, ITPR1, ITPRIPL2, JDP2, KANK2, KCNH5, KCNJ12, KCNK3, KCTD10, KDELR3, KDM7A, KIAA0825, KIAA1586, KIF3C, KIFC3, KLF3, KLHL12, KLHL7, KNSTRN, KRR1, LAPTM4A, LBH, LCN10, LHFPL2, LIFR, LIMCH1, LIMK2, LMAN2L, LNPK, LONRF1, LOX, LPL, LRRC3, LRRC49, LRRC57, LRRC8B, LRRFIP2, LSM14A, LSM14B, LSM5, LY6K, LZIC, LZTFL1, MAB21L4, MAL2, MAN2A1, MAPK1, MAPK8IP2, MAPK9, MARCHF6, MARS2, MAU2, MBOAT2, MCF2L, MCM6, MED1, MEF2A, MEF2D, MESP1, MET, MFAP2, MGAT4A, MIMS2, MIS18A, MITF, MKI67, MLEC, MPI, MPZL2, MRPL10, MRPL18, MRPL39, MSMO1, MSRB3, MTMR12, MTMR2, MTMR9, MTR, MYBL1, MYD88, MYL6B, MYO1A, MYO1E, MYO5A, MYT1L, MZT1, NAT14, NAV2, NCALD, NCEH1, NDEL1, NECTIN2, NEDD4, NEDD9, NEK11, NEK7, NFIA, NHEJ1, NIBAN1, NIPA2, NIPAL3, NIT1, NNT, NPHP1, NR4A2, NSD1, NSMAF, NTN4, NUBPL, NUCLEOLIN, NUDT12, NUP58, NUP98, OLR1, OR2B6, OSBPL8, PAFAH1B3, PAIP1, PAN3, PANX1, PAQR3, PATJ, PBRM1, PBX1, PBX3, PCNA, PCSK1, PDE3B, PDXK, PEDS1, PGM2, PHC2, PHTF1, PHTF2, PIGA, PIK3R3, PIMREG, PITPNA, PKP4, PLAGL1, PLAUR, PLEKHA7, PLEKHF2, PLEKHG1, PLPP2, PMS1, PMVK, PNISR, PNN, POC1B, POLR1F, PPEF1, PPFIA3, PPM1D, PPM1F, PPM1H, PPP1R15B, PPP6C, PRAME, PRDX1, PREP, PRIM1, PRKAA2, PRKAG2, PRKCI, PRKX, PRP4K, PRR3, PRSS23, PRUNE2, PSAP, PSENEN, PSMB9, PTAR1, PTBP3, PTEN, PTER, PTGS2, PTOV1, PTP4A1, QKI, RAB22A, RAB23, RAB28, RAB29, RAB5A, RAD1, RAD21, RAD51AP1, RALB, RAP2B, RAPH1, RARRES2, RASGEF1A, RASGRP3, RBM12, RBM3, RCAN3, REEP1, REPS2, RETREG1, RETSAT, RFC1, RGS19, RHEBL1, RHOU, RIOX1, RIOX2, RNASEH2A, RNF141, RNF166, RNF34, ROCK2, RPF2, RPGRIP1L, RPL31, RPRD1B, RPS27A, RPS6KB2, RPUSD2, RRAGC, RRBP1, RRM2, RRN3, RSF1, RSL1D1, RSU1, RTKN2, SAMD4A, SAP18, SCAF11, SCARA3, SCOC, SDC1, SDC2, SDE2, SEC11A, SEC24A, SEC63, SEMA5A, SENP2, SEPTIN6, SEPTIN8, SERBP1, SERINC1, SERP1, SERPINE1, SERPINI1, SERTAD1, SFMBT1, SGMS1, SHISA5, SHMT1, SHMT2, SIK2, SIRAL2, SKIDA1, SKP2, SLC12A2, SLC16A9, SLC17A5, SLC19A2, SLC25A12, SLC25A14, SLC2A1, SLC30A1, SLC31A2, SLC33A2, SLC35A5, SLC3A2, SLC48A1, SLC6A6, SLC7A11, SMAD5, SMARCA1, SMC1A, SMURF2, SNAP25, SNX13, SNX5, SOX2, SPAG9, SPATA17, SPINK7, SPINT2, SPTLC2, SQLE, SRSF1, SRSF10, SRSF7, SRSF8, SSX2IP, ST6GALNAC6, ST7L, STARD4, STARD7, STAU2, STK35, STK40, STMN3, STX12, STX17, STX6, STXBP6, STYX, STYXL1, SUB1, SUMO2, SUPT3H, SUSD1, SUSD6, SV2B, SVIP, SWI5, SYNGR1, SYNRG, SYT17, SYT4, TADA3, TAF1, TAGLN, TANC1, TARDBP, TASOR, TBC1D19, TBCD, TBK1, TCFL5, TENT4B, TESMIN, TGFBI, TGFBR1, TGM2, TGOLN2, TINAGL1, TIPARP, TKT, TLNRD1, TM4SF4, TMC7, TMED10, TMEM106C, TMEM135, TMEM139, TMEM14A, TMEM167B, TMEM192, TMEM234, TMEM245, TMEM38B, TMEM45A, TMEM67, TMEM87A, TMPO, TMT1A, TMTC3, TMTC4, TNFAIP8, TNFRSF12A, TNNT1, TNNT2, TNXB, TOB1, TOGARAM2, TOMM20, TOP1, TOR3A, TPD52, TPK1, TRADD, TRIM36, TRPV4, TSC1, TSFM, TSHZ2, TTC3, TTC33, TUBB2A, TUBB3, TULP3, TVP23A, TWF1, UACA, UBAP2L, UHMK1, USP12, USP13, USP31, USP42, UTP11, UTY, VKORC1L1, VMA22, VPS26C, WASL, WDR1, WDR19, WIPI2, YIF1A, YPEL5, YRDC, ZBTB3, ZFAND5, ZFP36L1, ZFYVE21, ZIC5, ZMAT3, ZMYM3, ZNF202, ZNF440, ZNF462, ZNF516, ZNF521, ZNF644, ZNF706, ZNF827

Column: 12885_2020_6898_MOESM3_ESM.xls-Detail-Molecules
Caption: database and the results of gene detection, and the results are presented in Table **S3**  Additional file 3: Table S3. The occurrence of differentially expressed genes in classical signaling pathways. We studied the occurrence of significantly differentiated genes in classical signaling pathways based on data from public databases and the results of gene detection. We provide an enrichment analysis of the list of differentially expressed genes and the set of genes in the various classical pathways. We calculated the significance of P-value to determine which pathways of differentially expressed genes are enriched, as indicated in the classical pathway analysis column. A Z-score is given to indicate which pathways are activated or suppressed, based on the up/down regulation of genes according to chip analysis and the literature. (XLS 759 kb)
Genes (264): AASDHPPT, ABHD2, ABI2, ADAM12, ADIPOR2, AFDN, AHNAK, AKAP12, AKR1C4, AKT3, ALG5, AP1S2, APH1B, APPL1, AQP3, ARCN1, ARHGAP12, ARRB1, ASAH1, ASAP1, ASIC1, ASNS, ATF1, ATF2, ATG10, ATMIN, ATP2C1, ATP6V1B2, BHLHE41, BIK, BIRC5, BMP6, BPNT1, CASP1, CASP2, CAV1, CBLL1, CCN1, CCNE1, CD46, CD55, CDC23, CDC27, CDC42, CDC42BPA, CDH1, CDH2, CDK6, CDKN1A, CEBPB, CGN, CHEK1, CHEK2, CHMP2B, CHST2, CHST7, CITED2, CMPK1, CNKSR3, CPT1C, CRABP2, CREBZF, CRMP1, CXCL8, CXCR4, DCN, DHTKD1, DLG5, DNAJB1, DNAJB6, DNAJC18, DNAJC6, DSE, DSEL, EEF2K, EFNA1, EIF3J, EIF3M, ELOVL6, ENTPD7, ETNK1, FBLIM1, FERMT2, FGFR1, FGFR2, FLT3LG, FTL, FZD1, FZD10, FZD5, GABARAP, GABRB3, GADD45B, GCLC, GDF15, GFPT1, GGPS1, GLCE, GLI2, GLS, GNG4, GPHN, GRB10, GRB2, GXYLT1, HAL, HDAC6, HHAT, HIPK1, HLA-F, HMGA2, HMGCR, HMMR, HNF4A, HNRNPD, HPD, HSP90AA1, HSPA5, IGF1R, IGFBP1, IKBKG, IL13RA1, IMPA2, INPP5A, ITGB1, ITGB8, ITPR1, KCNJ12, KDELR3, KLF3, LIFR, LIMK2, LOX, LPL, LSM14A, LSM14B, LSM5, LSM8, MAPK1, MAPK8IP2, MAPK9, MBOAT2, MCF2L, MCM6, MED1, MEF2A, MEF2D, MESP1, MET, MITF, MPI, MSMO1, MTMR2, MTMR9, MTR, MYD88, MYL6B, MYO1E, MYO5A, NDEL1, NECTIN2, NEDD4, NEDD9, NEK7, NFIA, NNT, NSD1, NSMAF, NUDT12, PAFAH1B3, PAIP1, PANX1, PATJ, PBRM1, PBX1, PCNA, PDE3B, PDXK, PGM2, PIK3R3, PLAGL1, PLAUR, PLPP2, PMVK, PPFIA3, PPM1D, PPM1F, PPM1H, PRDX1, PRKAA2, PRKAG2, PRKCI, PRKX, PRP4K, PSAP, PSENEN, PSMB9, PTEN, PTGS2, PTP4A1, RAB5A, RAD1, RAD21, RALB, RAP2B, RCAN3, RFC1, RHOU, ROCK2, RPL31, RPS27A, RPS6KB2, RRM2, RSU1, SAP18, SAP30L, SCARA3, SDC1, SDC2, SEMA5A, SENP2, SEPTIN6, SEPTIN8, SERPINE1, SGMS1, SHMT1, SHMT2, SKP2, SLC12A2, SLC2A1, SMAD5, SMC1A, SMURF2, SNAP25, SOX2, SPTLC2, SQLE, SSX2IP, STX17, STYX, STYXL1, TAF1, TASOR, TBK1, TGFBR1, TGM2, TIPARP, TKT, TNFRSF12A, TNNT1, TNNT2, TOB1, TPK1, TRADD, TSC1, TUBB2A, TUBB3, TWF1, UHMK1, USP12, USP13, USP31, USP42, WASL
